Paper: PMC11194613
Gene lists read by software from the paper's tables and supplementary files (Rummagene). Names were converted to human gene symbols, whatever the organism studied; row order is not kept.

Column: CAM4-13-e7393-s001.docx-1-Unnamed_0
Genes (10): ALDH1L2, AREG, ATF7IP2, CTSE, GPA33, HMGCS2, KLK10, MGAM2, SPON1, TNS4
